Gene lists read by software from the paper's tables and supplementary files (Rummagene). Names were converted to human gene symbols, whatever the organism studied; row order is not kept.

Genes (20): PHPT1, NME1, CLIC1, UQCRC1, ALDOC, RAN, NEFM, ATP5PD, IDH3A, APOA1, CRYAB, SCN2A, LDHB, GFAP, ACTB, DDAH1, PEA15, HSD17B10, IMPA1, HBD
Column: pone.0103030.pdf-1-Uniprot

Genes (31): ACTB, IDH3A, DDAH1, NME1, CLIC1, IMPA1, ACTR1B, PPA1, PGLS, DPYSL2, NDUFS1, CRYAB, APOA1, HBD, CKB, CAPZA1, CNP, DSTN, NEFM, PHPT1, MDH1, LDHB, PSMD13, ATP5PD, HSD17B10, UQCRC1, GFAP, ACTR1A, ALDOC, PEA15, RAN
Column: pone.0103030.pdf-1-Gene

Genes (27): UCHL1, RAN, PEBP1, HSD17B10, GFAP, ALDOC, PRDX2, IMPA1, DDAH1, UQCRC1, IDH3A, UBE2N, NSF, STMN1, CLIC1, SPAG1, NEFM, PEA15, SCN2A, APOA1, LDHB, ATP5PD, PHPT1, HBD, NME1, PRDX5, ACTB
Column: pone.0103030.s008.xlsx-Table_S3-Unnamed_0
Caption: **Table S3**  Spearman correlation matrix. Spearman's correlation matrix of all marker proteins identified by MS analysis. Numeric values of Spearman's correlation coefficients (ρ) between variables are reported. Each column and row show individual variables. Global correlation analyses are presented in Figure 3.(XLSX)  Click here for additional data file

Paper: PMC4106866
